Paper: PMC12535310
Gene lists read by software from the paper's tables and supplementary files (Rummagene). Names were converted to human gene symbols, whatever the organism studied; row order is not kept.

Column: DME-42-e70129-s001.docx-0-Gene_name
Genes (40): RFX6, GATA4, GCK, FICD, IER3IP1, PDIA6, LRBA, COQ9, NARS2, COQ2, EIF2AK3, FOXP3, ABCC8, GATA6, LPL, EIF2S3, WFS1, BSCL2, INSR, NKX2-2, SLC19A2, CD274, HNF1B, YIPF5, MNX1, AGPAT2, PDX1, ZFP57, STAT3, NEUROD1, ONECUT1, NEUROG3, KCNJ11, ZNF808, IL2RA, PTF1A, GLIS3, TARS2, SLC2A2, INS
